Source: Rummagene, which extracts columns of genes from supplementary tables. Genes are given as human symbols even where the study used another organism, and not in the table's order.

Genes (8): CCL2, CCL3, CCL4, CXCL2, IL17A, IL2, IL4, IL6
Column: mbio.04061-24-s0001.docx-0-Treatment

Paper: PMC12077147
